Paper: PMC4300091
Source: Rummagene, which extracts columns of genes from supplementary tables. Genes are given as human symbols even where the study used another organism, and not in the table's order.

Column: pone.0117011.s003.docx-0-Unnamed_3
Caption: expression for AMS heterozygous carriers and slight decrease (0.9 fold) for BMS heterozygous carriers (**S2 Table**)  Gene expression levels for most significant SNP-by-maternal status interactions.SNPs, regulated transcripts and genotype-specific gene expression levels are shown. Expression values (means) relative to common homozygotes from the BMS group.(DOCX)  Click here for additional data file
Genes (37): BEX5, CEACAM1, CHMP2A, CHRM2, CPQ, CRLF2, DCAF6, DGKZ, ERCC8, F8A3, HNRNPA1L2, IDO1, IFI35, ISG20, KISS1, MPHOSPH6, OAS2, OASL, OTOF, PPP4C, RNF125, RNF186, RNF34, SAMD4A, SC5D, SEPTIN4, SERPING1, SOCS7, SPATS2L, SRA1, STAT2, SUGT1, TFDP2, TGIF1, TIAM2, TXNDC12, UNC5C
